Paper: PMC11408606
Gene lists read by software from the paper's tables and supplementary files (Rummagene). Names were converted to human gene symbols, whatever the organism studied; row order is not kept.

Column: 41467_2024_52483_MOESM8_ESM.xlsx-S_Fig3-Unnamed_1
Genes (11): BBS9, C7, C2, C3, PLAC8, SUPT20H, C12orf57, C6, C9, C5, C4A
